Gene lists read by software from the paper's tables and supplementary files (Rummagene). Names were converted to human gene symbols, whatever the organism studied; row order is not kept.

Genes (5): BIRC5 CTSG IFIH1 SECTM1 STC2
Column: fonc-10-01317.nxml--Genes
Caption: IFIH1, CTSG, STC2, SECTM1, and BIRC5 were obtained from the multivariate Cox regression analysis (**Table 1**)  The multivariate Cox regression analysis of genes for overall survivalIFIH1CTSGSTC2SECTM1BIRC5

Paper: PMC7396489
